Paper: PMC9892003
Source: Rummagene, which extracts columns of genes from supplementary tables. Genes are given as human symbols even where the study used another organism, and not in the table's order.

Column: 41586_2022_5638_MOESM1_ESM.docx-5-Gene_names
Caption: cycle of ER-bound ribosomes and the associated ER translocon complex we rapidly (within about **1**)  This file contains Supplementary Figs. 1–7 and Supplementary Tables 1 and 2
Genes (395): ABRACL, ACAT1, ACLY, ACO2, ACOT13, ACTBL2, ACTC1, ACTG1, ACTN4, AHCY, AHSA1, AIFM1, AK2, ALDH2, ALDH7A1, ALDOA, ANP32A, ANXA2, ANXA6, APRT, ARF1, ARHGDIA, ARL8B, ATP1A1, ATP2A2, ATP5F1A, ATP5F1B, ATP5F1C, ATP5F1D, ATP5IF1, ATP5PO, BANF1, C1QBP, CACYBP, CALM2, CALR, CALU, CANX, CAPRIN1, CAPZA1, CAPZB, CCT2, CCT3, CCT4, CCT5, CCT6A, CCT7, CCT8, CD63, CD81, CFL1, CIRBP, CKAP4, CKB, CLIC1, CLTC, CNIH4, COX4I1, COX5A, COX5B, CS, CSE1L, CTSD, CYB5R3, CYCS, DDOST, DDX39B, DDX3X, DDX5, DHX9, DIABLO, DLD, EBP, ECH1, EDF1, EEF1A1, EEF1B2, EEF1D, EEF1G, EEF2, EIF1AX, EIF2S2, EIF3B, EIF3C, EIF3F, EIF4A1, EIF5A, EMD, ENO1, ERP29, ETF1, ETFA, ETFB, FARSB, FASN, FAU, FKBP10, FKBP1A, FKBP3, FKBP4, FUS, G3BP1, GANAB, GAPDH, GCSH, GDI2, GLO1, GNB1, GOT2, GPI, GSTP1, H1-2, H2AC20, H2AZ2, H2BC26, H3C15, H4C1, HACD3, HADH, HADHA, HMGB1, HMGB2, HMGB3, HMGCS1, HNRNPA1, HNRNPA2B1, HNRNPAB, HNRNPC, HNRNPD, HNRNPH1, HNRNPK, HNRNPM, HNRNPU, HSD17B10, HSD17B12, HSD17B4, HSP90AA1, HSP90AB1, HSP90B1, HSPA1B, HSPA4, HSPA5, HSPA6, HSPA8, HSPA9, HSPD1, HSPE1, HYOU1, IDH2, IGF2BP1, ILF2, ILF3, IMMT, IMPDH2, KPNB1, KRT1, KRT8, LDHA, LDHB, LRPPRC, LRRC59, MARCKS, MARCKSL1, MDH1, MDH2, MESD, MIF, MSN, MT-CO2, MTHFD1, MTPN, MYDGF, MYH9, MYL6, NACA, NAP1L1, NASP, NME1-NME2, NONO, NPM1, NUCLEOLIN, OAT, P4HB, PA2G4, PABPC1, PAICS, PARK7, PARP1, PCBP2, PCNA, PDHA1, PDHB, PDIA3, PDIA4, PDIA6, PEBP1, PFN1, PGAM1, PGD, PGK1, PGRMC1, PHB1, PHB2, PHGDH, PIN4, PKM, PLS3, PPA1, PPIA, PPIB, PRDX1, PRDX2, PRDX3, PRDX4, PRDX6, PRKCSH, PRSS1, PSMA4, PSMA5, PSMA7, PSMB4, PTBP1, PTGES3, PTMA, RAB10, RAB11B, RAB1A, RAB2A, RAB5C, RAB6B, RAB7A, RACK1, RAD23B, RAN, RANBP1, RAP1A, RBBP7, RCN1, RCN2, RHOA, RPL10, RPL10A, RPL11, RPL12, RPL13, RPL13A, RPL14, RPL15, RPL17, RPL18, RPL18A, RPL19, RPL21, RPL22, RPL23, RPL23A, RPL24, RPL26, RPL27, RPL27A, RPL28, RPL29, RPL3, RPL30, RPL31, RPL32, RPL34, RPL35, RPL35A, RPL36, RPL36A, RPL4, RPL5, RPL6, RPL7, RPL7A, RPL8, RPL9, RPLP0, RPLP1, RPLP2, RPN1, RPN2, RPS10, RPS11, RPS12, RPS13, RPS14, RPS15, RPS15A, RPS16, RPS18, RPS19, RPS2, RPS20, RPS21, RPS23, RPS24, RPS25, RPS26, RPS27, RPS28, RPS3, RPS3A, RPS4X, RPS5, RPS6, RPS7, RPS8, RPS9, RPSA, RTCB, RUVBL1, RUVBL2, SCP2, SDHB, SEC61A1, SEC61B, SERBP1, SERPINH1, SET, SETD7, SFPQ, SFXN1, SHMT2, SLC1A5, SLC25A11, SLC25A3, SLC25A5, SLC25A6, SLIRP, SND1, SNRPD1, SNRPG, SNU13, SOD1, SOD2, SPCS1, SPCS3, SRP14, SRPRB, SRSF2, SRSF3, SSB, SSBP1, SSR1, SSR4, ST13, STIP1, STRAP, SUB1, SUMO2, SYNCRIP, TAGLN2, TCP1, TIMM50, TKT, TMED10, TMED2, TMED9, TMEM258, TMX1, TOMM40, TPI1, TPT1, TRAP1, TRIM28, TUBA1B, TUBB, TUBB4B, TUFM, TXN, TXN2, TXNDC12, TXNDC5, UBA1, UBC, UBE2D3, UBE2N, UCHL1, UQCRC2, UTS2, VAMP3, VAPA, VCP, VDAC1, VDAC2, VDAC3, VIM, XRCC5, XRCC6, YBX1, YBX3, YWHAE, YWHAZ
